Paper: PMC13646776
Gene lists read by software from the paper's tables and supplementary files (Rummagene). Names were converted to human gene symbols, whatever the organism studied; row order is not kept.

Column: Supplementary_Data1.xlsx-Table_SI-Table_SI_The_name_ofmitochondrial_unfolded_protein_response-related_genes
Genes (35): ABCB10 ATF4 ATF5 CEBPB CLPP CLPX CREBBP DDIT3 EHMT1 EP300 ESR1 FGF21 FOXO3 GDF15 HDAC1 HDAC2 HSF1 HSPA9 HSPD1 HSPE1 HTRA2 KDM6B LONP1 LRPPRC MRPS5 PHF8 PINK1 PITRM1 PRKN PRORP SIRT1 SIRT3 SIRT7 SSBP1 YME1L1
